Paper: PMC7026157
Gene lists read by software from the paper's tables and supplementary files (Rummagene). Names were converted to human gene symbols, whatever the organism studied; row order is not kept.

Column: 41398_2020_699_MOESM4_ESM.xlsx-Sheet1-Supplemental_Table_S3_Prioritization_of_ASD_candidate_genes_by_TADA
Caption: By employing TADA model, we ultimately prioritized 174 candidate genes (Table 1; Supplementary Table **S3**)  Table S3
Genes (2211): ERC2, TALDO1, CDC23, DPH1, TIAL1, UBR5, DNAAF1, GNAI1, KRT34, UPF3A, DDX27, VAV2, SLC23A1, ZBED8L, TET2, C11orf24, UGGT1, GOPC, RNF146, FLVCR1, KLHL12, SMARCA4, MKS1, UBE2V1, INSC, ZNF774, OR52M1, ZMYND8, TUBB2A, POLD1, CASZ1, NUDCD2, CACNA1B, COL6A6, KCNC1, UCKL1, NRAP, SORCS3, SLC16A10, MFRP, STXBP5L, UBXN6, RTP2, PCM1, PDGFRB, TRDMT1, MYCBP2, GNB5, CFAP74, RAB2A, KYNU, OGDH, DNMT3A, TRIO, BTAF1, RFX7, RP1L1, WNT9B, TUBGCP2, STKLD1, DIAPH1, PCDHA2, PRRC2B, ERI1, NSD2, FAIM2, ABCA1, TRIP12, FCRL6, ZNF333, OR1D2, CTR9, EBF3, VARS1, TRERF1, FAM91A1, PRDM14, RPS9, EFTUD2, DISC1, SWAP70, DCP1A, GCOM1, SLC9A1, URB1, AMIGO2, KCNH7, RNF213, RGS22, KIF1B, COL5A3, ATP23, MEMO1, IFIH1, TSLIG3B, EVPL, CIC, ECM2, STRIP2, CMPK2, MAP2K2, ITGA5, GMPPB, PHF19, FREM2, REPIN1, KCTD3, SEC23A, APBA2, CORO1C, MUC6, RUFY1, TROAP, SPP2, CAPN12, PPIP5K2, WDR26, TMEM131, ADAP1, CHD3, PALLD, NTRK2, BTBD17, SPTB, TEKT1, MXD4, SARM1, MAZ, SKIL, OVCH2, KAT6A, TERF2, MAJIN, CACNA1C, RYR3, ITGB5, PAX3, NRBP2, SAXO6, LRRC49, SYNJ1, SLC47A2, EID1, PDCD6, HSPA12A, GRK4, ZBTB48, SLC35A3, PRKAR1B, RANBP2, HNRNPF, P2RX5, STARD9, DMXL2, MYH11, NUDT6, FSD2, DAPK1, DSG3, TTC27, EP300, DOCK5, MSX2, LUC7L2, HS6ST3, RNF111, KCND3, RIGI, RPAP1, CLIP3, MCM6, NIN, MBD6, PLXNA2, KIF24, SEC14L5, PPP1R7, SRPRA, RAPGEF3, COL3A1, SLC22A11, AGK, RAPGEF2, ANKFN1, ARFGAP2, ZNF646, SRPK2, ABCG1, CHRM1, FRY, MAPK3, GLUD1, ACSM5, IFNA10, SLFN5, RPL35, DCLRE1A, MUC12, CPAMD8, SRD5A3, HSPA12B, MTHFS, EMSY, USP24, OR51A2, SNX5, MMP3, PSMC5, ITGB3, PDGFD, KLB, PINK1, USP15, RASSF7, ETV1, AP1S2, CCT6B, PLA2G4B, DHX9, TNFRSF8, EIF4G1, HOXD1, SMARCC2, PELI1, PFAS, NBPF20, SLC12A4, TAF4, NRIP1, RPS6KA3, STARD10, IGSF3, PHIP, DMAP1, RRAGC, LAMC3, ENOSF1, KMT2B, SH3YL1, CCPG1, SMAD2, GAB1, BTBD10, PPL, OAF, NF1, NFXL1, RUSC2, CACNA1E, AP1G2, CFAP70, OCRL, VCP, GATA4, PIK3CA, EPRS1, PCDHGA10, NIBAN2, CENATAC, DNAH10, SOX6, EYS, UMODL1, EIF4E, RNF20, B4GALNT1, SDHA, SVIL, ATP13A3, SESN1, H2AC8, PPM1D, RPL14, ERCC6, GALNT9, GPC5, ZC3H4, DOCK8, TNC, CMKLR2, NEURL4, CSNK2A1, ZFYVE9, GABRB3, KREMEN1, CATSPERT, TMEM94, ZNF568, AGO3, SPHKAP, RUVBL1, HID1, TRIM46, SCP2, BLK, ZC3H14, CACNA1D, ATP2B2, SEC24D, SYMPK, LARP4B, ATOSB, AP3D1, CNTNAP4, C3, PCOLCE, NEXMIF, EXPH5, PDE1B, LIMCH1, RAB43, ACHE, SLC24A3, MEAK7, DENND5A, POLRMT, ALS2, LEMD3, H3C13, TRIM33, HDLBP, CHST9, ASB17, ETV2, BRF2, FAM169A, LTBP1, PRMT8, PITRM1, SCN11A, FMNL3, UNC79, ADIPOQ, SDC3, GRN, ACOT11, SCN2A, MAN1B1, SLC7A7, BRCA1, PLEC, SASH1, POLR3A, ANKRD11, LAMA5, JUP, TCF7L2, NCDN, LDB1, NCAPD2, PPP2R1B, PRDM4, KBTBD7, KMT2E, SLC12A6, MSH2, ARAP1, VIL1, PDIA2, SPMIP8, ABL2, ZC3H12B, HADHA, PRKCA, BLTP1, CNOT1, GRIN2C, ITPRID1, LRFN5, MLANA, RTN4RL1, H2AZ2, SPAG9, PPP4R3B, PCF11, SLC1A4, LRRTM2, SLC17A7, TANC2, HCAR2, HEATR5B, NLRP12, TMEM131L, SPARCL1, KIAA0825, ASB14, MBD2, TARS1, RAPGEF4, MIGA2, TNFAIP3, UGT1A7, CEP350, RORA, SP7, OSBPL8, EXOC6B, SENP7, SIPA1, MYO1E, DNM2, LTN1, RTCA, CC2D1A, STRIP1, GPS1, CCNT1, TNRC6B, TULP4, SCN2B, BEST3, UBAP2L, PTPN11, SKIDA1, PHF7, OR8U8, KRT80, CYP26B1, CHD9, TSPAN4, SGSM1, INPP4A, PTPN13, WDFY3, ZNF76, ATRN, NXPE4, KCTD20, FEZF2, OSBPL7, MGAT4B, ZNF420, UBR2, ANKHD1, ARVCF, MMRN1, KDM1B, ATP1B1, DOCK7, SLC4A9, DDX5, TTK, MTR, EPG5, HADH, NISCH, ZNF598, TMEM52, ARHGAP5, MUC21, NTN1, PDCD1, SLC16A9, CAMK1D, PPFIA1, CTCF, SFRP2, ZFAND2B, TCP11L2, TNRC6A, CCDC120, CD151, C10orf90, NPBWR2, ANKMY1, MTCL1, DCAF1, SCAMP2, ARHGEF2, SPRED2, METTL16, ARHGEF3, XPO5, STMN4, EML5, CNKSR3, PFKL, PANK3, GNB2, SMC3, HEPHL1, PRCP, SAP30, ASH1L, MINDY2, ITSN1, CPXM1, ANO6, EPHA5, DUSP15, GSAP, DIP2B, HLA-DQA1, PPP2R5D, SCN8A, CCDC28B, NKAIN1, DNAI7, PKDREJ, SLC2A2, SHANK2, MSH6, CDH6, MAP2K5, PITPNA, DESI1, TUBB4B, MSH3, MTERF4, INSR, ZNF462, GRIK4, TRPM7, MLH1, DOCK10, F2, DACT1, SYNPO, RBM27, NOL10, THRA, WDR55, RBM19, KANSL2, RUNDC3B, GNAS, SEMA6A, TMEM178A, PXDN, OBSL1, HIRA, FAP, IQCC, SLITRK6, KLHL25, FAM222A, SLC25A46, ZNF687, KCNA4, PER2, KDM5B, EXT1, ABR, BIRC3, SCNN1D, BRCA2, PAPOLG, GRAMD1B, VPS54, ABCC5, ADGRB1, PCDH15, PTPRM, NRG4, CHRNG, SETX, SH2B1, BTRC, PLCD4, AFAP1L1, ATM, EPPK1, MECP2, NACC1, ZNF786, HYKK, RMDN3, ATP1A1, CACHD1, KDM6A, NLRX1, ANKRD52, AGO1, CTBP2, CCDC171, DESI2, MAP2K3, PSEN1, PCYOX1, GNB4, SNTG1, PRR14L, FOXP3, TCF24, ETV3, SRSF11, SH3D19, ANKRD17, PCNX1, ARID1B, CSDE1, TSC2, BAZ1B, ARMC2, PNLDC1, CCT4, SLK, RFX8, KLHL40, NUAK1, HK1, SP3, CCDC14, RORC, USP45, DNAH7, FANCD2, NT5C3A, GRIK5, COP1, ABCA2, MUC5B, LRP2, MEF2D, FAT4, SLCO1B1, COL28A1, MAPK8IP3, GPRIN1, ARID5B, TNN, RASA2, CDC7, ADNP, TKTL1, ATP1A4, OR5B21, PTPRR, GNPTAB, SLC4A5, ATP10A, DUS1L, VPS4A, AXL, GCLC, DOCK3, DLC1, MOB4, FRMPD4, HMGN2, TRAPPC10, CCNI, ARHGAP30, SHB, XRN1, NSD1, USF3, MAD1L1, BPIFB4, RFX3, EP400, RBM3, NDUFB2, PGBD2, MYH6, PTPRC, MADD, ST7, DBF4B, DTX2, ZDHHC2, LRIT3, INSM2, SOX10, DPP6, PDE6C, BCR, CPT1B, MYH14, TBC1D16, GSK3A, YWHAG, PSMA8, TECTA, DENND2C, GALNT17, DNAH17, NUDT16, UNC80, MICAL2, AFM, ZNF853, UBXN2A, TMEM45A, TAOK2, ZNF644, ZNF804A, SMARCE1, TRAK2, NUCB2, ZNF318, FAM8A1, KIF5C, OXA1L, KIF13A, MYZAP, CAMK2A, ABCB9, CATSPERG, KIF21A, ARPC4-TTLL3, SNX33, CCM2L, PLAT, APAF1, SRBD1, LRRC30, CFAP43, SLC6A2, MTIF2, A2ML1, PTK7, PTGR1, PLXNB1, ZNF263, GRIA1, ZFC3H1, TUBA1A, NT5DC2, PCDH17, ZNF490, RASAL3, FOXM1, NT5C2, DNAJC10, BRSK1, CPD, PLPBP, MYT1L, PALM2AKAP2, KIFC3, ADO, VPS13A, ATP2B4, PCDHA13, RCBTB1, PRKD2, PI4KA, SNRNP200, CECR2, NR3C2, PPP5C, HIBADH, FERMT1, COL12A1, ABI2, USP54, GDI1, NTN5, TLN2, DBR1, TGM3, SPTAN1, BNIP1, GGNBP2, MYPN, MAP4, NKTR, GIT2, PYHIN1, POGLUT1, PPAN-P2RY11, RTN4R, DGAT1, CNPY2, CTTNBP2, TRPV5, NR2F1, SPON2, NFIL3, RETREG2, GRIA2, ITPR1, CDH5, PCNX2, NMT2, FKBP15, HECW2, TDRD9, FPGS, CACNA1I, ABHD12, FBXO11, IL3, SAMSN1, ITPRIPL1, ADCY9, ZC3H3, SCARA3, SBF1, NOTCH2, LRIG3, FLNB, AP4E1, HSPE1-MOB4, YTHDC1, PLAA, INTS10, XRN2, UGT1A8, B3GALT2, SCIN, HAPLN3, TIMCC, DLX3, WNT7B, SRGAP2B, OR10Z1, BPNT1, OSBPL3, BRF1, TEAD1, KMT5B, HCN2, ECE1, SMAP2, CKAP5, FRYL, SNAPC3, DDX60, SET, TECRL, RAD21L1, CUX2, CSTF2T, DMPK, NTNG1, ACE, TPP2, CA10, DNMT1, CCL5, DCAF11, PEDS1-UBE2V1, PAM, DNAAF9, G3BP1, CDC42BPA, CPA4, PDZD8, RTL1, PPP6R2, REXO1, SAP130, DNAH2, CAP2, TBC1D22B, RIMS1, CCHCR1, MIB1, SOX5, TRIM17, AP3B2, SRGAP2, CPPED1, VPS25, BTBD2, ZSCAN29, RBM12, GPR171, PTPRA, OSER1, ICE2, LNX1, CNGB3, MBD4, ZAP70, PCDHB16, DISP1, CDH24, ITPR3, HPCA, CAPN15, RYR2, PPP1R9A, MED24, SOAT1, SIGLEC1, ATP11C, DLG2, CDAN1, PIWIL3, IFI44L, NOTCH1, TRPC6, CHD4, ZC3H11A, TPM2, FOXG1, WNK2, DOC2B, JARID2, MAPK13, PPRC1, GADD45B, EEF2, SPTBN1, TBC1D2, MYO15A, KCNQ2, NDRG4, ADAM22, GOLGA5, BLTP2, CSAD, SCN3A, GRM6, UNC5B, CGGBP1, DVL3, COL5A2, LMTK2, PAK6, DEAF1, ATP10B, STK32C, CDH13, AMPD1, MAST4, FAM168B, KRT75, CHMP1A, P4HA2, HSPA4, CSTF3, LIPT2, NUP214, TDP1, OR10A2, NAV2, ETFB, HNRNPD, RASAL1, EFR3A, SRGAP3, SCAF4, IFT88, CEP170, IQGAP2, NUP188, CHD1, ABCA3, TLK1, STAT4, CYP17A1, RAD51, ZDHHC22, TPTE, CUBN, CAMSAP1, CACNA2D1, LSAMP, TACC1, KPNA1, HEATR1, FOCAD, CNOT6, KLHL30, ZBTB41, PHTF2, KATNAL2, STC1, CCNJL, NDST2, IQUB, PRPF39, RPL21, PRKCE, RABEP1, ANKRD27, FAM81B, ACRBP, GLCCI1, PSMD8, MARF1, CACNA2D3, TENT4B, MSH4, MTA3, ZMYM6, VPS8, BSDC1, TBC1D25, OBSCN, ADGRV1, FOXD3, NRP1, GRIN2B, OR6C76, CCT7, SCN1A, GOLGA3, NFKBIL1, ACER2, STAU1, KIAA0232, LEO1, EIF2B5, HECTD4, TMED7, DCLK1, MEIS2, BIRC6, POU4F3, VAV3, RAB11FIP2, UBR4, RIC8B, PAN2, DLEC1, ELOVL1, CDHR2, CFAP45, ENTPD6, ADSS2, HACE1, CACNB2, RUFY3, PM20D1, GAK, NBEAL2, THSD4, ELAVL4, WNK4, BMAL1, TCF4, JPH3, PFKFB2, C4orf46, PHF21A, TMPRSS6, UBR3, SFPQ, KLHL7, TYRP1, PIWIL4, ERGIC2, FMC1-LUC7L2, RSF1, AMBP, CERS6, DNMBP, GPCPD1, MRE11, SH2D3C, IFT172, AQR, TBC1D23, EPHB2, GSK3B, FANCA, APC2, HRH2, STAG3, TBR1, RNF150, TRIM37, HLA-DRB1, GOLGA4, ZC3HC1, DYSF, POGZ, MAP3K10, TKTL2, CHSY1, CHD7, FAF2, SF3B1, ZMYND11, GIGYF1, MRFAP1, LRRC19, SLC38A3, BRIP1, NBEA, PKD2L1, SLC25A29, ZNF382, HIVEP3, YLPM1, ANK2, C15orf62, DPP3, CLASP1, PEAR1, KLHL14, FGD4, FAT2, H4C11, BAZ2B, MCAM, TMEM201, RALGAPB, KRTAP1-1, HSPA13, WDFY4, APBB1, SPEN, DNAH5, EPHB1, WDR33, GTF3C2, RAD51AP2, CHML, ERBIN, ZBTB40, SUFU, HMBS, NLGN2, ALMS1, DCUN1D3, NAXE, LTK, HERC1, UBN2, BRSK2, RPSA, MAK, ATP4A, BRWD1, ZBTB49, CTNNB1, KBTBD4, IMPDH2, MBD5, SNAP29, LARGE1, MYH2, RIC1, POM121, KCNQ3, ZNF614, OTP, MYOCD, LRRFIP1, VPS18, LRRC4, DMRT2, TBX4, TRIP11, SCYL1, CLCA2, CMAS, ATP10D, RPF1, MCOLN3, EGR3, SRF, PDE4B, CALU, AIFM3, AP1G1, SMPD4, DDX3X, OR4C11, GFM2, CSMD1, ZNF777, NRXN3, PLCE1, XYLT2, AGRN, DNAH1, TTC17, NHLRC1, SWSAP1, PAPSS2, GPN1, INTS6, APH1A, LAMA3, GOLGB1, TRIM66, PDE11A, SIK1, ANO5, MFN1, DOT1L, MCM8, PTPN7, ARHGAP44, GAREM1, TMED7-TICAM2, KANK1, ANKHD1-EIF4EBP3, LAMB3, CDK18, FAT1, ORMDL2, USP34, AKR1C2, PDK2, SIX2, USF2, NUDT17, SLC9A8, CAD, TRAPPC11, SLC30A5, PCSK2, GRK5, GPBP1, SLC5A1, DIS3, EXOC5, FBXL16, ERI2, PPP1R13B, AMOTL1, TSPAN17, ANKEF1, QTRT2, ASAP2, TNPO3, GNAO1, PTPN14, GAPVD1, DYNC1H1, TAF5, COLEC12, RBP7, KIF20A, OTOP1, IKBKB, SMCR8, OR4E2, INTS1, PERP, KLHDC10, IKZF1, CCDC102A, PCDH1, LRP6, SSRP1, NAA15, RUNDC1, ACTB, MROH7, SLC26A5, ABCA13, USP29, NRXN1, NEDD9, ELAVL2, TRPM6, NAPRT, NCOA1, GSE1, KCNH8, ACTR6, ROBO4, NFASC, CLEC14A, C1orf226, TRIR, ACP7, CRHR1, RPL7A, TEX2, EMC4, CNTNAP1, AGGF1, CHD8, MYO1D, RORB, SND1, UBAP2, PRSS38, ATP5F1B, FER1L5, GABRB2, SEMA5A, TRMT44, MYO5C, TRIM55, PKNOX2, KAT2A, KCNMB3, AVPR1A, MYO7B, IFI30, CEMIP, TRAK1, PRPF40A, UPF3B, IL20RB, CD93, SLC6A12, ANK3, GUCY1A1, DGCR8, RIPOR3, SLC6A19, GEMIN2, ACTR5, RAN, WDHD1, FRMD3, DPP4, CPSF3, LRP1B, ABTB1, MTMR12, COL16A1, CLP1, CSNK1E, MYH9, ADAMTS15, PRDM9, FTSJ3, PROKR2, EXTL1, PLEKHG4, MAU2, DOCK4, LRRC14, PLEKHM1, DNA2, PEPD, KMT2D, DST, HACD1, NCK2, GLRA2, KRT81, AADAC, ATP2A3, CAPG, CFDP1, ETHE1, PIKFYVE, MEST, ZBED11, VPS39, SUPT6H, CORO7, IMP3, CTNNA3, PNPLA7, ANKRD13B, CHKB, RAF1, SIN3A, ADCY6, ZBED8, S100G, GABRB1, SMPD1, MEGF8, GDAP2, DNAJA2, PTGFRN, PRPF6, SMTNL2, SV2B, KPRP, ST20-MTHFS, BSN, ABCC4, FBXW11, CPA1, AKR1D1, CCDC27, SKI, ZNF790, ATP2A1, WNT9A, CNNM2, LOXHD1, CARMIL2, CSMD2, SACS, PATJ, APBB3, UGT1A1, GLOD4, CRY2, RBBP5, STYK1, TBC1D10B, MSL2, OR8U1, ZSWIM8, COL9A2, MORC3, SLC25A39, TMEM39B, UNC45B, CDK5RAP1, ERF, ITFG1, VEZF1, VSIG4, TRIM23, LRRK1, TCF7L1, PDS5A, SF3B2, MMS22L, EBF1, RSPH4A, VWCE, PUM1, CREBBP, AGAP2, YTHDC2, SLC6A1, UPF1, AHI1, PLA1A, UBB, KRTAP9-3, JAKMIP1, SYT1, DGKD, PTPRB, PSMB4, ADAMTS9, MAP2K1, DAAM2, PBX4, AMY2B, RPL13A, RNF38, CDC73, RESP18, UBE3C, GABRG2, SPATA13, FOXP1, TTLL3, ILF2, FXYD5, UGT1A4, PAX5, GABRA1, TOR1AIP2, TENM2, ST3GAL6, AGAP1, ABCD3, PRPF8, ING1, ADAM2, SDK2, TENT2, TMC4, CAT, CTNNA2, NDST4, CPZ, TAF6, VCPIP1, SLC5A5, FLRT3, G3BP2, PDSS2, PCTP, OR2H2, KDM4B, GALNT3, BICRAL, ZZEF1, BCHE, STUB1, IK, RIMBP2, CDH16, BMP1, SETBP1, PGA5, PLEKHA8, DCHS1, PGRMC1, NFIB, RYR1, EDIL3, PKP4, CD163L1, OVOL1, ALDH5A1, FGF2, EIF3G, DENR, RB1CC1, PADI3, NIPAL2, PLEKHG1, RGS2, OR2T10, RICTOR, COL14A1, PKD2, LPCAT4, SDR42E1, ANGPTL4, ITGAV, CCDC66, MAST3, PBRM1, QRICH1, CBX4, PPAN, PUS7, BAD, STK31, TFAP4, LIMK1, NFE2L3, MVK, CUX1, DNAJC5, WHR1, PMM2, H4C2, ZFPM2, MYH10, TGM1, GRIK1, TRIM6, CFAP410, GCN1, SLC6A5, RNF40, KIRREL3, SEMA4G, DSCAM, HPF1, FBN1, UGT1A5, C18orf54, VPS13D, DPYSL2, PCDH7, FLG, PLOD2, MYO5A, TSEN54, SLC25A30, BCCIP, NCOA2, AKAP1, FAT3, CYP4F3, TCF20, LRP5, ZRANB3, TPBG, MYO9B, SEC61A1, TRAPPC9, EYA1, MFSD12, UBE2J2, PTPRT, TCF3, EXOC4, EHMT2, LRFN2, MOV10, DMBX1, LIG1, POLR1A, RANBP17, ANO9, POLR2A, INIP, SLC4A2, SYNGAP1, USP51, ZNF213, EIF4A1, LSM3, FBXW5, MED13L, ITGAL, TAOK3, CUL2, ARID2, SH3RF3, ALDH3A1, FCN2, DAAM1, MGRN1, MAP7, TRAF7, HACD3, PUF60, DUOX2, GDF5, THAP5, C2CD3, SMYD1, MPO, LPCAT2, ASPHD2, PRLH, DNAJB11, CPS1, PITPNM2, GRM7, NLRP11, ZFP2, E2F7, CLASP2, ATIC, EXT2, TTN, ARHGEF4, RO60, ZFHX3, CCDC6, LRP4, KIF13B, PTMS, HNRNPUL1, ST3GAL3, TWF1, MDN1, WDR35, PARN, DICER1, SHOX, TUBGCP4, HHAT, PATL1, DMTN, DIP2A, KRT71, GPR21, TBC1D8B, CASP8AP2, ADNP2, DDR2, KCNS3, SETD2, SPECC1L, TUSC1, EZR, NME8, HGF, CDK13, CHRND, CROT, PLEKHO1, PSMD12, APEX2, SRCAP, CELF4, RPH3A, STAM, ZNF366, DMWD, KRT10, BRPF1, TNKS, KCNB1, EIF3J, TMEM185B, CAPRIN1, CBL, NUB1, MYNN, NLGN3, PRRC2C, AASS, KLHL28, AP5Z1, ANTXR2, UTP20, ERP44, AKR1B15, CCAR2, METTL26, PSMA1, CYP4Z1, SLCO1B3, CACNA1S, DLL1, CRTC2, SPICE1, NHLRC2, TWF2, ZNF248, GABRD, ST14, COG1, SLC34A1, ADGRL1, ZFAND5, FAM110C, TYW5, CNKSR1, DYTN, LRP1, PTEN, CLIP2, SMG6, CIT, SPEG, ARHGEF1, MTMR2, IL20, CRTC3, DIDO1, ANXA1, MTMR3, DLGAP2, CCDC68, PTPRF, KAT2B, AZGP1, SHANK3, PAFAH1B2, CHST2, DUOX1, SLC8A2, DHX29, ZNF423, ZNF112, FASN, STK39, IL17RA, PLG, TRRAP, ACAD10, RPS2, CASK, ADD3, IFT56, COPS2, RPGRIP1L, HDAC1, OLFM3, HS6ST1, TRPV4, RHOT2, RIPPLY1, CP, GRAMD2A, ZNF250, SIK3, PTPRG, OTOGL, CACNA1G, RASGRP3, LMTK3, AHDC1, ZNF292, KCTD19, STAB2, CCDC18, PPM1B, STT3A, SNX13, ENTR1, DENND10, CLTRN, HMGCL, ADTRP, ARHGEF16, ZNF596, FREM3, PLXNA1, MYO18B, PSME4, TNK2, EPAS1, CNOT3, PRKD1, TBX22, ARHGEF28, POLA2, DYNC1LI2, CREB5, PTDSS1, G6PC2, UBE2S, EMC3, MARK3, SPTBN2, MOCOS, ACACB, CYP2A13, SEC14L1, RGMA, COBL, ASAH2, KDM6B, NPAT, OPRK1, PAEP, THSD7A, DDX23, PLA2G7, ABL1, ACOX2, IGSF9B, NFIA, SCUBE2, ADCY3, SORBS1, BTN1A1, RNF216, POTEH, ITGA8, FLII, ST13, HNRNPR, DTX1, MYB, ICE1, IMPACT, NMT1, KMT2A, NCKAP1, NUDCD1, CUL3, TUBG1, NHSL1, CEP128, RNPEPL1, MEGF11, EBAG9, DNAJC13, GALNT18, DDX50, BST2, MECOM, PHAF1, INPP5B, SLC6A3, PIM1, PHLDB2, TCTN2, IPPK, TBL1XR1, PBX1, CHD2, RERE, MTCL3, CEP295, SLX4, SHPRH, EIF2AK1, PCDHB4, PSMC4, CUL1, RANGAP1, CEP76, ATP1A3, SGSM3, MRTFB, RPL12, MEGF6, EEF1A2, SCUBE1, PIAS1, XKR6, KCNH4, MARK2, MED21, AKAP9, SZT2, EIF4G2, DCAF13, WDR81, LIG3, PHF2, KLHL18, UGT1A6, NOP53, EDEM3, ITGA2B, NME9, AP2M1, NAXD, RIPK1, CCNT2, DIP2C, ADAM33, SLC22A7, EPN2, RBM48, CCDC87, CDC42, TRPC4, PPARD, PTCD3, TRPM5, ADCY5, WRAP53, CELF2, UGT1A9, MYH4, UGT1A3, PARD3B, HEY1, KY, PTPRK, DHX57, MTOR, KIAA1217, MAMDC4, ITGA7, TNS2, MINK1, INTS7, HIVEP1, CCSER1, ADD1, ARHGAP32, STXBP3, TBC1D31, NACA, SLC16A13, TEKT3, PC, RNF6, RAP1A, ASZ1, SLC35G1, SYT5, RELN, KLHL17, CABP7, CACNA1H, KIF11, KANSL3, WRNIP1, ZNF106, PODN, OXR1, RGS1, SUCLG2, PCDH19, ISY1-RAB43, DCDC2B, PSMD3, KLHL36, EFCAB5, BLM, SLC35H1, NUP210, TENM4, NOL6, PDIA6, SUSD4, ST18, TOP3B, GRIN1, MPDZ, CORIN, SCARB2, USP9X, PGC, SCN7A, ACTN4, ZWILCH, CRYGS, ZFYVE26, PRMT2, LRRK2, TATDN2, SNCAIP, MRPS5, CA3, ABCF1, GPSM1, SPRY2, TM9SF4, ANOS1, MBNL1, PLVAP, ACLY, KCNMA1, AP2S1, KCNT2, FOXK2, CCIN, ZFAT, KRT16, HECTD1, NKIRAS2, IGDCC4, TRAPPC14, ATAD3B, CPSF2, HDGFL2, CYP4F22, PSD3, SPINK5, SETD5, CHD5, PKHD1, CDC42BPB, MYOC, SKIC3, MASP1, TPPP2, KPNA6, NOTCH3, ZDHHC7, FBH1, LDLRAD3, XYLT1, SMARCA5, EIF4A3, KDM1A, DNAJB9, DOCK6, TBL3, MMP8, DENND6A, BRAF, VCL, DNASE1, DYRK1A, NFATC1, SLC6A8, NPBWR1, UBP1, TSPYL1, SETD1A, UGT1A10, NDNF, TNRC18, BCL11A, PCID2, NFYA, GTPBP4, STK36, HCRTR1, TM4SF19, BCORL1, OR51I1, C16orf54, TPK1, GCAT, FAM180B, GNRHR, RAI1, GGT7, YIPF5, SNAPC5, PHF3, STXBP1, AKT2, SLC24A1, KDM3A, TFCP2, CERT1, TRPM3, PHF12, LYPD4, FANCE, STAU2, L1CAM, KAT8, APBA1, RBMS3, STAT5A, SCG2, NINL, DYNC2H1, NOXO1, SLC22A23, SLC38A8, NEB, SLC33A2, IRF2BPL, PYGL, PLAAT3, UTP6, RGN, KLC2, CEP120, ASB4, FBXO30, USP46, BTBD6, PZP, ADAM18, JADE2, KCNJ15, CORO7-PAM16, MAP2K7, IL27, CARMIL3, MPHOSPH8, FZD2, CD79A, GSC2, MTUS1, CYP27C1, NOC2L, PLCG2, RAB11FIP5, RIN2, DYNLT2, FN1, PIEZO2, ADGRB3, USP8, UGGT2, DXO, SLC25A6, COL25A1, ZNF451, EIF3B, FARP1, PDIA4, USP22, APOB, KMT2C, GIMAP8, SLC6A13, SMARCC1, GTF3C1, SYNRG, RARA, TTC21A, MICAL3, CEP135, CPSF7, ISL2, NEK10, GSDMC, COL2A1, NAA60, CHM, SUGT1, EIF2B1, AFAP1, LZTR1, MED13, ZMAT5, EHD2, MCCC2, FBRS, PABPC1, SRRM2, JMJD7-PLA2G4B, TSSK2, NR4A2, PER1, JMJD6, LAMB1, GPR83, BAP1, CABIN1, ENPP2, CDH23, UNC5D, ATP8B2, SIRPB2, AGMO, TCHHL1, MTMR9, ELAVL3, DNAH11, TLK2, STK16, SCYL2, SLC16A4, ASB16, HDAC9, ADGRL2, POLI, DBX2, TLE4, SMAD4, SYNE1, PGM2, DSCAML1, KLC1, STXBP5, SLITRK5, NLGN1, SPAST, IL7R, GIGYF2, ERN2, GLE1, MRRF, USP7, EIF2AK2, BCLAF1, ZEB2, PNISR, DNTT, FAM135B, TRMO, GTF2IRD1, CTNNBL1, HEPACAM, ANTXR1, TRIM45, CYP27B1, SPDYC, WAC, SSC5D, ZNF414, ONECUT1, SBDS, GBA1, ABTB3, ASXL3, KAZN, DUS2, BTBD9
